Paper: PMC11224332 (part 1 of 2)
Gene lists read by software from the paper's tables and supplementary files (Rummagene). Names were converted to human gene symbols, whatever the organism studied; row order is not kept.

Column: 41386_2024_Article_1807.nxml-Table_1-Protein; 41386_2024_1807_MOESM1_ESM.xlsx-S4-Unnamed_3; 41386_2024_1807_MOESM1_ESM.xlsx-S5-Unnamed_3; 41386_2024_1807_MOESM1_ESM.xlsx-S6-Unnamed_3; 41386_2024_1807_MOESM1_ESM.xlsx-S9-Unnamed_3; and 2 more
Genes (14): ACP1, ADCK1, B3GLCT, B4GALT2, DOC2A, EVA1C, FUCA2, GLRX5, GMPPB, HIBADH, MMAA, NDE1, PEAR1, TTLL12

Column: 41386_2024_1807_MOESM1_ESM.xlsx-S2-Table_S2_Effect_estimates_of_the_associations_between_genetic_instrumental_variables_for_brain_proteome_and_SA
Genes (811): AACS, AAMDC, AARS2, ABCA5, ABCB8, ABCB9, ABCC8, ABCG2, ABHD10, ABHD11, ABHD12, ACAA1, ACADM, ACADS, ACBD5, ACE, ACO1, ACOT1, ACOT11, ACOT4, ACOT7, ACOT8, ACOX3, ACP1, ACP6, ACSF2, ACSF3, ACTR1B, ACY3, ACYP1, ADA, ADCK1, ADD1, ADH5, ADHFE1, ADK, ADO, ADPGK, ADPRHL1, ADSL, AGL, AK3, AK4, AK5, AKR1A1, AKR1B1, AKR7A2, AKR7A3, ALCAM, ALDH16A1, ALDH18A1, ALDH1A3, ALDH1B1, ALDH2, ALDH4A1, ALDH5A1, ALDH9A1, ALG11, ALKBH4, ALKBH7, AMACR, AMPD3, AMZ2, ANKMY2, ANKRD16, ANO5, ANXA11, ANXA5, ANXA6, AP4E1, AP5M1, APIP, APOH, APOL2, APRT, ARB2A, ARHGAP25, ARHGEF25, ARHGEF37, ARMC10, ARPIN, ARSA, ARSB, ASAH1, ASAP2, ASAP3, ASL, ASPHD1, ASRGL1, ASS1, ATE1, ATG4B, ATG7, ATIC, ATL3, ATP13A1, ATP1B3, ATP5PO, AUH, B3GLCT, BAIAP3, BBOX1, BCAN, BCAT1, BCL2L13, BDH1, BDH2, BHMT, BKGD, BLVRA, BNIP1, BOLA1, BORCS5, BORCS7, BPHL, BTN2A1, BTN3A3, C15orf40, C2CD2L, C2orf69, C2orf76, CA4, CA8, CAB39L, CALCOCO1, CALU, CAMKK1, CAMLG, CAND2, CAPG, CAPN2, CARHSP1, CARMIL1, CARS2, CASP9, CAST, CAT, CBR1, CBR3, CBR4, CCDC127, CCDC91, CCDC92, CD200, CD274, CD38, CD82, CDA, CDC42BPA, CDH13, CDH6, CEP41, CERS4, CES1, CFHR1, CHCHD6, CHL1, CISD2, CLGN, CLIP2, CLYBL, CMC2, CMPK1, CNNM2, CNPY2, CNTN5, COA6, COA7, COG7, COMT, COMTD1, COQ3, COQ5, COQ6, COQ7, COQ9, CORO1C, CORO7, COX11, CPNE1, CPNE3, CPOX, CPT1A, CPT2, CPVL, CRTAC1, CRYZ, CSDC2, CSE1L, CTPS1, CTSB, CTSH, CWF19L1, CYB561, CYB5R3, CYBRD1, CYP4F11, CYSTM1, CZIB, D2HGDH, DAGLB, DARS2, DBNL, DBT, DCAF6, DCC, DCK, DCPS, DDAH1, DDAH2, DDT, DDX18, DECR1, DECR2, DEPTOR, DGKQ, DGLUCY, DGUOK, DHODH, DHRS1, DHRS4, DHRS7, DHTKD1, DIP2B, DLG1, DLGAP2, DMAC2L, DNAJA4, DNAJC11, DNM3, DOC2A, DPH1, DPP10, DPP3, DPP7, DPYSL4, DPYSL5, DUSP19, DUSP23, EARS2, ECH1, ECHS1, ECI1, ECI2, ECM1, EEF1AKMT1, EEFSEC, EFL1, EHD4, EIF2AK4, EIF4E3, ELAPOR1, ELP2, EMB, EML1, EML2, ENPP4, ENPP6, ENTPD2, EPHX1, EPHX2, ERAP1, ERAP2, ERLIN1, ESD, ETFA, ETHE1, EXOC6, EXOG, FAAH, FABP1, FABP3, FAF1, FAH, FAHD2B, FAM114A2, FAM120B, FAM131B, FAM162B, FAM171A1, FAM185A, FAM221A, FARP2, FARSB, FAS, FASTKD4, FASTKD5, FBP1, FDPS, FDX2, FDXR, FECH, FLOT2, FN3KRP, FNBP1, FOLH1, FPGT, FTSJ3, FUCA2, FXN, GAA, GALC, GALM, GANAB, GART, GBA2, GCAT, GCDH, GDAP1, GDI2, GDPD1, GDPGP1, GFM1, GFM2, GFRA1, GGCT, GGH, GIMAP4, GLB1, GLO1, GLRX3, GLRX5, GMPPB, GNA12, GNB1L, GNG8, GNPDA1, GOLGA3, GOPC, GOT2, GPD1L, GPNMB, GPRIN3, GPSM1, GPT, GPX1, GPX4, GRWD1, GSDME, GSS, GSTM1, GSTM2, GSTM3, GSTM4, GSTM5, GSTO1, GSTP1, GSTT2B, GSTZ1, GTPBP10, GUF1, HACL1, HAGH, HBG2, HBS1L, HDDC2, HDGF, HDHD3, HDHD5, HEBP1, HEMK2, HEXB, HHATL, HIBADH, HIBCH, HINT1, HINT2, HIP1R, HLA-B, HMBS, HMGCL, HMGN1, HNMT, HSD17B12, HSD17B4, HSDL2, HTATIP2, HYI, IAH1, ICA1L, IDH3A, IDUA, IFIT2, IFIT5, IFT27, IGFBP7, IMPA1, INPP1, INPP5E, IQSEC1, IRAG1, ITGA6, ITM2C, ITPA, IVD, JAM2, JMJD7, KCNJ9, KHK, KIF21B, KIFBP, KYAT3, L2HGDH, L3HYPDH, LACTB, LACTB2, LARS1, LARS2, LCLAT1, LCMT1, LDAH, LEMD2, LGALS3, LHPP, LIPT2, LMAN1, LMBRD1, LMCD1, LNPEP, LONP1, LPCAT2, LRPAP1, LRRC40, LSM6, LSP1, LSS, LXN, LY6H, LYPLAL1, LYRM2, LYRM4, LYRM9, LZTFL1, MADD, MAN2B2, MAN2C1, MAP1S, MAP6, MBLAC1, MCCC1, MCEE, MCTP1, MDP1, ME1, MEAK7, MECR, MELTF, MESD, MFF, MGMT, MGST1, MICAL1, MIF, MIMS2, MIPEP, MISO1, MIX23, MKRN1, MKRN2, MLYCD, MMAA, MMAB, MMUT, MPI, MPZ, MRAS, MRE11, MRI1, MRM3, MRPL1, MRPL10, MRPL9, MRS2, MTAP, MTARC1, MTARC2, MTERF4, MTHFD1, MTHFR, MTPAP, MTRF1L, MTRR, MVD, MX1, MYCBP, MYO6, MYOM2, MYORG, NAA80, NAAA, NANS, NAPRT, NARS2, NAXD, NAXE, NDUFA6, NDUFAF1, NDUFAF2, NDUFB9, NECAB2, NEK4, NENF, NFXL1, NHLRC2, NIPA1, NIPSNAP2, NIPSNAP3B, NIT1, NIT2, NME1, NME2, NME7, NMNAT3, NMRAL1, NOPCHAP1, NQO1, NQO2, NT5C1A, NT5C3A, NT5C3B, NT5DC3, NT5E, NTM, NTPCR, NUCB2, NUDCD1, NUDCD3, NUDT14, NUDT16, NUDT19, NUDT2, NUDT6, ODR4, OSCP1, OXNAD1, OXSR1, P2RX7, PACSIN2, PACSIN3, PANK2, PANK4, PARL, PARS2, PBLD, PCMT1, PCYOX1, PCYOX1L, PDE1B, PDE4C, PDF, PDIA4, PDLIM2, PDLIM4, PDLIM5, PEPD, PFAS, PFKL, PFKM, PGM1, PGM2, PGM3, PGS1, PHGDH, PHYHD1, PI16, PIP4K2A, PIP5KL1, PISD, PITRM1, PLA2G4C, PLCG1, PLCXD3, PLD2, PLEKHA2, PLGRKT, PLIN4, PLPP6, PLSCR1, PLSCR4, PMM2, PNMA8B, PNPLA7, PNPO, POGLUT1, POMGNT2, PON1, PON2, PPA2, PPAT, PPID, PPIL1, PPIL3, PPOX, PPP2R5C, PPP3CC, PRKCA, PRKCB, PRKCD, PRKG1, PRODH, PRTFDC1, PSAT1, PSEN1, PSMB4, PSMD5, PSMD9, PSMF1, PTER, PTGR1, PTGR2, PTGR3, PTPA, PTPN18, PVR, PYCR3, PYGB, PYGM, QNG1, QPCT, QPRT, QRSL1, RAB27B, RAB29, RAB37, RAB3C, RABEP1, RASA1, RASA2, RBP1, RCHY1, RCN1, RCSD1, RECQL, REEP6, RELL1, RETREG2, RETSAT, RFT1, RGS6, RHOT2, RIDA, RLBP1, RMDN1, RMDN3, RMND1, RNF141, RNH1, RNPEP, RPA2, RPE, RRM2B, RTF2, RWDD1, RWDD2B, S100A13, S100B, SAMD4A, SAMM50, SARDH, SARM1, SAT2, SCCPDH, SCFD1, SCLY, SCRG1, SCRN2, SCRN3, SDHA, SDR39U1, SEC14L2, SEC23A, SEC23IP, SELENBP1, SENP8, SERGEF, SERPINB8, SERPINB9, SFXN3, SFXN4, SFXN5, SGTB, SH3BGRL2, SH3PXD2B, SHD, SHMT1, SHPK, SIDT1, SIRPA, SIRT5, SLC14A1, SLC15A2, SLC16A7, SLC1A4, SLC20A2, SLC25A12, SLC25A13, SLC25A15, SLC25A24, SLC25A32, SLC2A11, SLC33A1, SLC6A17, SLC7A11, SLC7A8, SNAP47, SNCG, SNPH, SNX19, SNX32, SNX6, SOD3, SPAG7, SPATA20, SPRYD4, SQOR, SRR, STAM2, STARD5, STAT6, STING1, STMN4, STX17, STXBP6, SULT1A1, SURF1, SUSD5, SV2C, SWAP70, SYN3, SYNM, TAGLN3, TAMM41, TANGO2, TARS3, TATDN3, TBC1D1, TBC1D13, TBC1D9B, TBCD, TDRD7, TECPR1, TEFM, TESC, TFAM, TFG, TGOLN2, THBS4, THEM4, THG1L, THNSL2, TIMM21, TIMM44, TIPRL, TKT, TMCC2, TMED8, TMEM106B, TMEM120A, TMEM141, TMEM245, TMEM266, TMEM43, TMEM51, TMEM70, TOM1L2, TP53I3, TPD52L1, TPMT, TPRG1L, TRAF3, TRAP1, TREX1, TRIM25, TRIM65, TRMT61B, TRNT1, TRPV2, TSFM, TSTD1, TTC38, TTC5, TTLL12, TXN, TXNDC17, TXNRD1, TYK2, UAP1L1, UCHL3, UFL1, ULK3, UMPS, UPF3A, UQCR10, UROS, VAPB, VIPAS39, VPS13C, VPS36, VWA5A, VWA8, WARS1, WARS2, WDR17, WDR41, WDSUB1, WIPF3, WIPI1, WWOX, YARS2, ZC2HC1A, ZMPSTE24

Column: 41386_2024_1807_MOESM1_ESM.xlsx-S2-Unnamed_1
Genes (808): AACS, AAMDC, AARS2, ABCA5, ABCB8, ABCB9, ABCC8, ABCG2, ABHD10, ABHD11, ABHD12, ACAA1, ACADM, ACADS, ACBD5, ACE, ACO1, ACOT1, ACOT11, ACOT4, ACOT7, ACOT8, ACOX3, ACP1, ACP6, ACSF2, ACSF3, ACTR1B, ACY3, ACYP1, ADA, ADCK1, ADD1, ADH5, ADHFE1, ADK, ADO, ADPGK, ADPRHL1, ADSL, AGL, AK3, AK4, AK5, AKR1A1, AKR1B1, AKR7A2, AKR7A3, ALCAM, ALDH16A1, ALDH18A1, ALDH1A3, ALDH1B1, ALDH2, ALDH4A1, ALDH5A1, ALDH9A1, ALG11, ALKBH4, ALKBH7, AMACR, AMPD3, AMZ2, ANKMY2, ANKRD16, ANO5, ANXA11, ANXA5, ANXA6, AP4E1, AP5M1, APIP, APOH, APOL2, APRT, ARB2A, ARHGAP25, ARHGEF25, ARHGEF37, ARMC10, ARSA, ARSB, ASAH1, ASAP2, ASAP3, ASL, ASPHD1, ASRGL1, ASS1, ATE1, ATG4B, ATG7, ATIC, ATL3, ATP13A1, ATP1B3, ATP5PO, AUH, B3GLCT, BAIAP3, BBOX1, BCAN, BCAT1, BCL2L13, BDH1, BDH2, BHMT, BKGD, BLVRA, BNIP1, BOLA1, BORCS5, BORCS7, BPHL, BTN2A1, BTN3A3, C15orf40, C2CD2L, C2orf69, C2orf76, CA4, CA8, CAB39L, CALCOCO1, CALU, CAMKK1, CAMLG, CAND2, CAPG, CAPN2, CARHSP1, CARMIL1, CARS2, CASP9, CAST, CAT, CBR1, CBR3, CBR4, CCDC127, CCDC91, CCDC92, CD200, CD274, CD38, CD82, CDA, CDC42BPA, CDH13, CDH6, CEP41, CERS4, CES1, CFHR1, CHCHD6, CHL1, CISD2, CLGN, CLIP2, CLYBL, CMC2, CMPK1, CNNM2, CNPY2, CNTN5, COA6, COA7, COG7, COMT, COMTD1, COQ3, COQ5, COQ6, COQ7, COQ9, CORO1C, CORO7, COX11, CPNE1, CPNE3, CPOX, CPT1A, CPT2, CPVL, CRTAC1, CRYZ, CSDC2, CSE1L, CTPS1, CTSB, CTSH, CWF19L1, CYB561, CYB5R3, CYBRD1, CYP4F11, CYSTM1, CZIB, D2HGDH, DAGLB, DARS2, DBNL, DBT, DCAF6, DCC, DCK, DCPS, DDAH1, DDAH2, DDT, DDX18, DECR1, DECR2, DEPTOR, DGKQ, DGLUCY, DGUOK, DHODH, DHRS1, DHRS4, DHRS7, DHTKD1, DIP2B, DLG1, DLGAP2, DMAC2L, DNAJA4, DNAJC11, DNM3, DOC2A, DPH1, DPP10, DPP3, DPP7, DPYSL4, DPYSL5, DUSP19, DUSP23, EARS2, ECH1, ECHS1, ECI1, ECI2, ECM1, EEF1AKMT1, EEFSEC, EHD4, EIF2AK4, EIF4E3, ELAPOR1, ELP2, EMB, EML1, EML2, ENPP4, ENPP6, ENTPD2, EPHX1, EPHX2, ERAP1, ERAP2, ERLIN1, ESD, ETFA, ETHE1, EXOC6, EXOG, FAAH, FABP1, FABP3, FAF1, FAH, FAHD2B, FAM114A2, FAM120B, FAM131B, FAM162B, FAM171A1, FAM185A, FAM221A, FARP2, FARSB, FAS, FASTKD4, FASTKD5, FBP1, FDPS, FDX2, FDXR, FECH, FLOT2, FN3KRP, FNBP1, FOLH1, FPGT, FTSJ3, FUCA2, FXN, GAA, GALC, GALM, GANAB, GART, GBA2, GCAT, GCDH, GDAP1, GDI2, GDPD1, GDPGP1, GFM1, GFM2, GFRA1, GGCT, GGH, GIMAP4, GLB1, GLO1, GLRX3, GLRX5, GMPPB, GNA12, GNB1L, GNG8, GNPDA1, GOLGA3, GOPC, GOT2, GPD1L, GPNMB, GPRIN3, GPSM1, GPT, GPX1, GPX4, GRWD1, GSDME, GSS, GSTM1, GSTM2, GSTM3, GSTM4, GSTM5, GSTO1, GSTP1, GSTT2B, GSTZ1, GTPBP10, GUF1, HACL1, HAGH, HBG2, HBS1L, HDDC2, HDGF, HDHD3, HDHD5, HEBP1, HEMK2, HEXB, HHATL, HIBADH, HIBCH, HINT1, HINT2, HIP1R, HLA-B, HMBS, HMGCL, HMGN1, HNMT, HSD17B12, HSD17B4, HSDL2, HTATIP2, HYI, IAH1, ICA1L, IDH3A, IDUA, IFIT2, IFIT5, IFT27, IGFBP7, IMPA1, INPP1, INPP5E, IQSEC1, IRAG1, ITGA6, ITM2C, ITPA, IVD, JAM2, JMJD7, KCNJ9, KHK, KIF21B, KIFBP, KYAT3, L2HGDH, L3HYPDH, LACTB, LACTB2, LARS1, LARS2, LCLAT1, LCMT1, LDAH, LEMD2, LGALS3, LHPP, LIPT2, LMAN1, LMBRD1, LMCD1, LNPEP, LONP1, LPCAT2, LRPAP1, LRRC40, LSM6, LSP1, LSS, LXN, LY6H, LYPLAL1, LYRM2, LYRM4, LYRM9, LZTFL1, MADD, MAN2B2, MAN2C1, MAP1S, MAP6, MBLAC1, MCCC1, MCEE, MCTP1, MDP1, ME1, MEAK7, MECR, MELTF, MESD, MFF, MGMT, MGST1, MICAL1, MIF, MIMS2, MIPEP, MISO1, MIX23, MKRN1, MKRN2, MLYCD, MMAA, MMAB, MMUT, MPI, MPZ, MRAS, MRE11, MRI1, MRM3, MRPL1, MRPL10, MRPL9, MRS2, MTAP, MTERF4, MTHFD1, MTHFR, MTPAP, MTRF1L, MTRR, MVD, MX1, MYCBP, MYO6, MYOM2, MYORG, NAAA, NANS, NAPRT, NARS2, NAXD, NAXE, NDUFA6, NDUFAF1, NDUFAF2, NDUFB9, NECAB2, NEK4, NENF, NFXL1, NHLRC2, NIPA1, NIPSNAP2, NIPSNAP3B, NIT1, NIT2, NME1, NME1-NME2, NME7, NMNAT3, NMRAL1, NOPCHAP1, NQO1, NQO2, NT5C1A, NT5C3A, NT5C3B, NT5DC3, NT5E, NTM, NTPCR, NUCB2, NUDCD1, NUDCD3, NUDT14, NUDT16, NUDT19, NUDT2, NUDT6, ODR4, OSCP1, OXNAD1, OXSR1, P2RX7, PACSIN2, PACSIN3, PANK2, PANK4, PARL, PARS2, PBLD, PCMT1, PCYOX1, PCYOX1L, PDE1B, PDE4C, PDF, PDIA4, PDLIM2, PDLIM4, PDLIM5, PEPD, PFAS, PFKL, PFKM, PGM1, PGM2, PGM3, PGS1, PHGDH, PHYHD1, PI16, PIP4K2A, PIP5KL1, PISD, PITRM1, PLA2G4C, PLCG1, PLCXD3, PLD2, PLEKHA2, PLGRKT, PLIN4, PLPP6, PLSCR1, PLSCR4, PMM2, PNMA8B, PNPLA7, PNPO, POGLUT1, POMGNT2, PON1, PON2, PPA2, PPAT, PPID, PPIL1, PPIL3, PPOX, PPP2R5C, PPP3CC, PRKCA, PRKCB, PRKCD, PRKG1, PRODH, PRTFDC1, PSAT1, PSEN1, PSMB4, PSMD5, PSMD9, PSMF1, PTER, PTGR1, PTGR2, PTGR3, PTPA, PTPN18, PVR, PYCR3, PYGB, PYGM, QNG1, QPCT, QPRT, QRSL1, RAB27B, RAB29, RAB37, RAB3C, RABEP1, RASA1, RASA2, RBP1, RCHY1, RCN1, RCSD1, RECQL, REEP6, RELL1, RETREG2, RETSAT, RFT1, RGS6, RHOT2, RIDA, RLBP1, RMDN1, RMDN3, RMND1, RNF141, RNH1, RNPEP, RPA2, RPE, RRM2B, RTF2, RWDD1, RWDD2B, S100A13, S100B, SAMD4A, SAMM50, SARDH, SARM1, SAT2, SCCPDH, SCFD1, SCLY, SCO2, SCRG1, SCRN2, SCRN3, SDHA, SDR39U1, SEC14L2, SEC23A, SEC23IP, SELENBP1, SENP8, SERGEF, SERPINB8, SERPINB9, SFXN3, SFXN4, SFXN5, SGTB, SH3BGRL2, SH3PXD2B, SHD, SHMT1, SHPK, SIDT1, SIRPA, SIRT5, SLC14A1, SLC15A2, SLC16A7, SLC1A4, SLC20A2, SLC25A12, SLC25A13, SLC25A15, SLC25A24, SLC25A32, SLC2A11, SLC33A1, SLC6A17, SLC7A11, SLC7A8, SNAP47, SNCG, SNPH, SNX19, SNX32, SNX6, SOD2, SOD3, SPAG7, SPATA20, SPRYD4, SQOR, SRR, STAM2, STARD5, STAT6, STING1, STMN4, STX17, STXBP6, SULT1A1, SURF1, SUSD5, SV2C, SWAP70, SYN3, SYNM, TAGLN3, TAMM41, TANGO2, TARS3, TATDN3, TBC1D1, TBC1D13, TBC1D9B, TBCD, TDRD7, TECPR1, TEFM, TESC, TFAM, TFG, TGOLN2, THBS4, THEM4, THG1L, THNSL2, TIMM21, TIMM44, TIPRL, TKT, TMCC2, TMED8, TMEM106B, TMEM120A, TMEM141, TMEM245, TMEM266, TMEM43, TMEM51, TMEM70, TOM1L2, TP53I3, TPD52L1, TPMT, TPRG1L, TRAF3, TRAP1, TREX1, TRIM25, TRIM65, TRMT61B, TRNT1, TRPV2, TSFM, TSTD1, TTC38, TTC5, TTLL12, TXN, TXNDC17, TXNRD1, TYK2, UAP1L1, UCHL3, UFL1, ULK3, UMPS, UPF3A, UQCR10, UROS, VAPB, VIPAS39, VPS13C, VPS36, VWA5A, VWA8, WARS1, WARS2, WDR17, WDR41, WDSUB1, WIPF3, WIPI1, WWOX, YARS2, ZC2HC1A, ZMPSTE24

Column: 41386_2024_1807_MOESM1_ESM.xlsx-S3-Unnamed_1
Genes (809): AACS, AAMDC, AARS2, ABCA5, ABCB8, ABCB9, ABCC8, ABCG2, ABHD10, ABHD11, ABHD12, ACAA1, ACADM, ACADS, ACBD5, ACE, ACO1, ACOT1, ACOT11, ACOT4, ACOT7, ACOT8, ACOX3, ACP1, ACP6, ACSF2, ACSF3, ACTR1B, ACY3, ACYP1, ADA, ADCK1, ADD1, ADH5, ADHFE1, ADK, ADO, ADPGK, ADPRHL1, ADSL, AGL, AK3, AK4, AK5, AKR1A1, AKR1B1, AKR7A2, AKR7A3, ALCAM, ALDH16A1, ALDH18A1, ALDH1A3, ALDH1B1, ALDH2, ALDH4A1, ALDH5A1, ALDH9A1, ALG11, ALKBH4, ALKBH7, AMACR, AMPD3, AMZ2, ANKMY2, ANKRD16, ANO5, ANXA11, ANXA5, ANXA6, AP4E1, AP5M1, APIP, APOH, APOL2, APRT, ARB2A, ARHGAP25, ARHGEF25, ARHGEF37, ARMC10, ARPIN, ARSA, ARSB, ASAH1, ASAP2, ASAP3, ASL, ASPHD1, ASRGL1, ASS1, ATE1, ATG4B, ATG7, ATIC, ATL3, ATP13A1, ATP1B3, ATP5PO, AUH, B3GLCT, BAIAP3, BBOX1, BCAN, BCAT1, BCL2L13, BDH1, BDH2, BHMT, BKGD, BLVRA, BNIP1, BOLA1, BORCS5, BORCS7, BPHL, BTN2A1, BTN3A3, C15orf40, C2CD2L, C2orf69, C2orf76, CA4, CA8, CAB39L, CALCOCO1, CALU, CAMKK1, CAMLG, CAND2, CAPG, CAPN2, CARHSP1, CARMIL1, CARS2, CASP9, CAST, CAT, CBR1, CBR3, CBR4, CCDC127, CCDC91, CCDC92, CD200, CD274, CD38, CD82, CDA, CDC42BPA, CDH13, CDH6, CEP41, CERS4, CES1, CFHR1, CHCHD6, CHL1, CISD2, CLGN, CLIP2, CLYBL, CMC2, CMPK1, CNNM2, CNPY2, CNTN5, COA6, COA7, COG7, COMT, COMTD1, COQ3, COQ5, COQ6, COQ7, COQ9, CORO1C, CORO7, COX11, CPNE1, CPNE3, CPOX, CPT1A, CPT2, CPVL, CRTAC1, CRYZ, CSDC2, CSE1L, CTPS1, CTSB, CTSH, CWF19L1, CYB561, CYB5R3, CYBRD1, CYP4F11, CYSTM1, CZIB, D2HGDH, DAGLB, DARS2, DBNL, DBT, DCAF6, DCC, DCK, DCPS, DDAH1, DDT, DDX18, DECR1, DECR2, DEPTOR, DGKQ, DGLUCY, DGUOK, DHODH, DHRS1, DHRS4, DHRS7, DHTKD1, DIP2B, DLG1, DLGAP2, DMAC2L, DNAJA4, DNAJC11, DNM3, DOC2A, DPH1, DPP10, DPP3, DPP7, DPYSL4, DPYSL5, DUSP19, DUSP23, EARS2, ECH1, ECHS1, ECI1, ECI2, ECM1, EEF1AKMT1, EEFSEC, EFL1, EHD4, EIF2AK4, EIF4E3, ELAPOR1, ELP2, EMB, EML1, EML2, ENPP4, ENPP6, ENTPD2, EPHX1, EPHX2, ERAP1, ERAP2, ERLIN1, ESD, ETFA, ETHE1, EXOC6, EXOG, FAAH, FABP1, FABP3, FAF1, FAH, FAHD2B, FAM114A2, FAM120B, FAM131B, FAM162B, FAM171A1, FAM185A, FAM221A, FARP2, FARSB, FAS, FASTKD4, FASTKD5, FBP1, FDPS, FDX2, FDXR, FECH, FLOT2, FN3KRP, FNBP1, FOLH1, FPGT, FTSJ3, FUCA2, FXN, GAA, GALC, GALM, GANAB, GART, GBA2, GCAT, GCDH, GDAP1, GDI2, GDPD1, GDPGP1, GFM1, GFM2, GFRA1, GGCT, GGH, GIMAP4, GLB1, GLO1, GLRX3, GLRX5, GMPPB, GNA12, GNB1L, GNG8, GNPDA1, GOLGA3, GOPC, GOT2, GPD1L, GPNMB, GPRIN3, GPSM1, GPT, GPX1, GPX4, GRWD1, GSDME, GSS, GSTM1, GSTM2, GSTM3, GSTM4, GSTM5, GSTO1, GSTP1, GSTT2B, GSTZ1, GTPBP10, GUF1, HACL1, HAGH, HBG2, HBS1L, HDDC2, HDGF, HDHD3, HDHD5, HEBP1, HEMK2, HEXB, HHATL, HIBADH, HIBCH, HINT1, HINT2, HIP1R, HMBS, HMGCL, HMGN1, HNMT, HSD17B12, HSD17B4, HSDL2, HTATIP2, HYI, IAH1, ICA1L, IDH3A, IDUA, IFIT2, IFIT5, IFT27, IGFBP7, IMPA1, INPP1, INPP5E, IQSEC1, IRAG1, ITGA6, ITM2C, ITPA, IVD, JAM2, JMJD7, KCNJ9, KHK, KIF21B, KIFBP, KYAT3, L2HGDH, L3HYPDH, LACTB, LACTB2, LARS1, LARS2, LCLAT1, LCMT1, LDAH, LEMD2, LGALS3, LHPP, LIPT2, LMAN1, LMBRD1, LMCD1, LNPEP, LONP1, LPCAT2, LRPAP1, LRRC40, LSM6, LSP1, LSS, LXN, LY6H, LYPLAL1, LYRM2, LYRM4, LYRM9, LZTFL1, MADD, MAN2B2, MAN2C1, MAP1S, MAP6, MBLAC1, MCCC1, MCEE, MCTP1, MDP1, ME1, MEAK7, MECR, MELTF, MESD, MFF, MGMT, MGST1, MICAL1, MIF, MIMS2, MIPEP, MISO1, MIX23, MKRN1, MKRN2, MLYCD, MMAA, MMAB, MMUT, MPI, MPZ, MRAS, MRE11, MRI1, MRM3, MRPL1, MRPL10, MRPL9, MRS2, MTAP, MTARC1, MTARC2, MTERF4, MTHFD1, MTHFR, MTPAP, MTRF1L, MTRR, MVD, MX1, MYCBP, MYO6, MYOM2, MYORG, NAA80, NAAA, NANS, NAPRT, NARS2, NAXD, NAXE, NDUFA6, NDUFAF1, NDUFAF2, NDUFB9, NECAB2, NEK4, NENF, NFXL1, NHLRC2, NIPA1, NIPSNAP2, NIPSNAP3B, NIT1, NIT2, NME1, NME2, NME7, NMNAT3, NMRAL1, NOPCHAP1, NQO1, NQO2, NT5C1A, NT5C3A, NT5C3B, NT5DC3, NT5E, NTM, NTPCR, NUCB2, NUDCD1, NUDCD3, NUDT14, NUDT16, NUDT19, NUDT2, NUDT6, ODR4, OSCP1, OXNAD1, OXSR1, P2RX7, PACSIN2, PACSIN3, PANK2, PANK4, PARL, PARS2, PBLD, PCMT1, PCYOX1, PCYOX1L, PDE1B, PDE4C, PDF, PDIA4, PDLIM2, PDLIM4, PDLIM5, PEPD, PFAS, PFKL, PFKM, PGM1, PGM2, PGM3, PGS1, PHGDH, PHYHD1, PI16, PIP4K2A, PIP5KL1, PISD, PITRM1, PLA2G4C, PLCG1, PLCXD3, PLD2, PLEKHA2, PLGRKT, PLIN4, PLPP6, PLSCR1, PLSCR4, PMM2, PNMA8B, PNPLA7, PNPO, POGLUT1, POMGNT2, PON1, PON2, PPA2, PPAT, PPID, PPIL1, PPIL3, PPOX, PPP2R5C, PPP3CC, PRKCA, PRKCB, PRKCD, PRKG1, PRODH, PRTFDC1, PSAT1, PSEN1, PSMB4, PSMD5, PSMD9, PSMF1, PTER, PTGR1, PTGR2, PTGR3, PTPA, PTPN18, PVR, PYCR3, PYGB, PYGM, QNG1, QPCT, QPRT, QRSL1, RAB27B, RAB29, RAB37, RAB3C, RABEP1, RASA1, RASA2, RBP1, RCHY1, RCN1, RCSD1, RECQL, REEP6, RELL1, RETREG2, RETSAT, RFT1, RGS6, RHOT2, RIDA, RLBP1, RMDN1, RMDN3, RMND1, RNF141, RNH1, RNPEP, RPA2, RPE, RRM2B, RTF2, RWDD1, RWDD2B, S100A13, S100B, SAMD4A, SAMM50, SARDH, SARM1, SAT2, SCCPDH, SCFD1, SCLY, SCRG1, SCRN2, SCRN3, SDHA, SDR39U1, SEC14L2, SEC23A, SEC23IP, SELENBP1, SENP8, SERGEF, SERPINB8, SERPINB9, SFXN3, SFXN4, SFXN5, SGTB, SH3BGRL2, SH3PXD2B, SHD, SHMT1, SHPK, SIDT1, SIRPA, SIRT5, SLC14A1, SLC15A2, SLC16A7, SLC1A4, SLC20A2, SLC25A12, SLC25A13, SLC25A15, SLC25A24, SLC25A32, SLC2A11, SLC33A1, SLC6A17, SLC7A11, SLC7A8, SNAP47, SNCG, SNPH, SNX19, SNX32, SNX6, SOD3, SPAG7, SPATA20, SPRYD4, SQOR, SRR, STAM2, STARD5, STAT6, STING1, STMN4, STX17, STXBP6, SULT1A1, SURF1, SUSD5, SV2C, SWAP70, SYN3, SYNM, TAGLN3, TAMM41, TANGO2, TARS3, TATDN3, TBC1D1, TBC1D13, TBC1D9B, TBCD, TDRD7, TECPR1, TEFM, TESC, TFAM, TFG, TGOLN2, THBS4, THEM4, THG1L, THNSL2, TIMM21, TIMM44, TIPRL, TKT, TMCC2, TMED8, TMEM106B, TMEM120A, TMEM141, TMEM245, TMEM266, TMEM43, TMEM51, TMEM70, TOM1L2, TP53I3, TPD52L1, TPMT, TPRG1L, TRAF3, TRAP1, TREX1, TRIM25, TRIM65, TRMT61B, TRNT1, TRPV2, TSFM, TSTD1, TTC38, TTC5, TTLL12, TXN, TXNDC17, TXNRD1, TYK2, UAP1L1, UCHL3, UFL1, ULK3, UMPS, UPF3A, UQCR10, UROS, VAPB, VIPAS39, VPS13C, VPS36, VWA5A, VWA8, WARS1, WARS2, WDR17, WDR41, WDSUB1, WIPF3, WIPI1, WWOX, YARS2, ZC2HC1A, ZMPSTE24

Column: 41386_2024_1807_MOESM1_ESM.xlsx-S3-Unnamed_3
Genes (806): AACS, AAMDC, AARS2, ABCA5, ABCB8, ABCB9, ABCC8, ABCG2, ABHD10, ABHD11, ABHD12, ACAA1, ACADM, ACADS, ACBD5, ACE, ACO1, ACOT1, ACOT11, ACOT4, ACOT7, ACOT8, ACOX3, ACP1, ACP6, ACSF2, ACSF3, ACTR1B, ACY3, ACYP1, ADA, ADCK1, ADD1, ADH5, ADHFE1, ADK, ADO, ADPGK, ADPRHL1, ADSL, AGL, AK3, AK4, AK5, AKR1A1, AKR1B1, AKR7A2, AKR7A3, ALCAM, ALDH16A1, ALDH18A1, ALDH1A3, ALDH1B1, ALDH2, ALDH4A1, ALDH5A1, ALDH9A1, ALG11, ALKBH4, ALKBH7, AMACR, AMPD3, AMZ2, ANKMY2, ANKRD16, ANO5, ANXA11, ANXA5, ANXA6, AP4E1, AP5M1, APIP, APOH, APOL2, APRT, ARB2A, ARHGAP25, ARHGEF25, ARHGEF37, ARMC10, ARSA, ARSB, ASAH1, ASAP2, ASAP3, ASL, ASPHD1, ASRGL1, ASS1, ATE1, ATG4B, ATG7, ATIC, ATL3, ATP13A1, ATP1B3, ATP5PO, AUH, B3GLCT, BAIAP3, BBOX1, BCAN, BCAT1, BCL2L13, BDH1, BDH2, BHMT, BKGD, BLVRA, BNIP1, BOLA1, BORCS5, BORCS7, BPHL, BTN2A1, BTN3A3, C15orf40, C2CD2L, C2orf69, C2orf76, CA4, CA8, CAB39L, CALCOCO1, CALU, CAMKK1, CAMLG, CAND2, CAPG, CAPN2, CARHSP1, CARMIL1, CARS2, CASP9, CAST, CAT, CBR1, CBR3, CBR4, CCDC127, CCDC91, CCDC92, CD200, CD274, CD38, CD82, CDA, CDC42BPA, CDH13, CDH6, CEP41, CERS4, CES1, CFHR1, CHCHD6, CHL1, CISD2, CLGN, CLIP2, CLYBL, CMC2, CMPK1, CNNM2, CNPY2, CNTN5, COA6, COA7, COG7, COMT, COMTD1, COQ3, COQ5, COQ6, COQ7, COQ9, CORO1C, CORO7, COX11, CPNE1, CPNE3, CPOX, CPT1A, CPT2, CPVL, CRTAC1, CRYZ, CSDC2, CSE1L, CTPS1, CTSB, CTSH, CWF19L1, CYB561, CYB5R3, CYBRD1, CYP4F11, CYSTM1, CZIB, D2HGDH, DAGLB, DARS2, DBNL, DBT, DCAF6, DCC, DCK, DCPS, DDAH1, DDT, DDX18, DECR1, DECR2, DEPTOR, DGKQ, DGLUCY, DGUOK, DHODH, DHRS1, DHRS4, DHRS7, DHTKD1, DIP2B, DLG1, DLGAP2, DMAC2L, DNAJA4, DNAJC11, DNM3, DOC2A, DPH1, DPP10, DPP3, DPP7, DPYSL4, DPYSL5, DUSP19, DUSP23, EARS2, ECH1, ECHS1, ECI1, ECI2, ECM1, EEF1AKMT1, EEFSEC, EHD4, EIF2AK4, EIF4E3, ELAPOR1, ELP2, EMB, EML1, EML2, ENPP4, ENPP6, ENTPD2, EPHX1, EPHX2, ERAP1, ERAP2, ERLIN1, ESD, ETFA, ETHE1, EXOC6, EXOG, FAAH, FABP1, FABP3, FAF1, FAH, FAHD2B, FAM114A2, FAM120B, FAM131B, FAM162B, FAM171A1, FAM185A, FAM221A, FARP2, FARSB, FAS, FASTKD4, FASTKD5, FBP1, FDPS, FDX2, FDXR, FECH, FLOT2, FN3KRP, FNBP1, FOLH1, FPGT, FTSJ3, FUCA2, FXN, GAA, GALC, GALM, GANAB, GART, GBA2, GCAT, GCDH, GDAP1, GDI2, GDPD1, GDPGP1, GFM1, GFM2, GFRA1, GGCT, GGH, GIMAP4, GLB1, GLO1, GLRX3, GLRX5, GMPPB, GNA12, GNB1L, GNG8, GNPDA1, GOLGA3, GOPC, GOT2, GPD1L, GPNMB, GPRIN3, GPSM1, GPT, GPX1, GPX4, GRWD1, GSDME, GSS, GSTM1, GSTM2, GSTM3, GSTM4, GSTM5, GSTO1, GSTP1, GSTT2B, GSTZ1, GTPBP10, GUF1, HACL1, HAGH, HBG2, HBS1L, HDDC2, HDGF, HDHD3, HDHD5, HEBP1, HEMK2, HEXB, HHATL, HIBADH, HIBCH, HINT1, HINT2, HIP1R, HMBS, HMGCL, HMGN1, HNMT, HSD17B12, HSD17B4, HSDL2, HTATIP2, HYI, IAH1, ICA1L, IDH3A, IDUA, IFIT2, IFIT5, IFT27, IGFBP7, IMPA1, INPP1, INPP5E, IQSEC1, IRAG1, ITGA6, ITM2C, ITPA, IVD, JAM2, JMJD7, KCNJ9, KHK, KIF21B, KIFBP, KYAT3, L2HGDH, L3HYPDH, LACTB, LACTB2, LARS1, LARS2, LCLAT1, LCMT1, LDAH, LEMD2, LGALS3, LHPP, LIPT2, LMAN1, LMBRD1, LMCD1, LNPEP, LONP1, LPCAT2, LRPAP1, LRRC40, LSM6, LSP1, LSS, LXN, LY6H, LYPLAL1, LYRM2, LYRM4, LYRM9, LZTFL1, MADD, MAN2B2, MAN2C1, MAP1S, MAP6, MBLAC1, MCCC1, MCEE, MCTP1, MDP1, ME1, MEAK7, MECR, MELTF, MESD, MFF, MGMT, MGST1, MICAL1, MIF, MIMS2, MIPEP, MISO1, MIX23, MKRN1, MKRN2, MLYCD, MMAA, MMAB, MMUT, MPI, MPZ, MRAS, MRE11, MRI1, MRM3, MRPL1, MRPL10, MRPL9, MRS2, MTAP, MTERF4, MTHFD1, MTHFR, MTPAP, MTRF1L, MTRR, MVD, MX1, MYCBP, MYO6, MYOM2, MYORG, NAAA, NANS, NAPRT, NARS2, NAXD, NAXE, NDUFA6, NDUFAF1, NDUFAF2, NDUFB9, NECAB2, NEK4, NENF, NFXL1, NHLRC2, NIPA1, NIPSNAP2, NIPSNAP3B, NIT1, NIT2, NME1, NME1-NME2, NME7, NMNAT3, NMRAL1, NOPCHAP1, NQO1, NQO2, NT5C1A, NT5C3A, NT5C3B, NT5DC3, NT5E, NTM, NTPCR, NUCB2, NUDCD1, NUDCD3, NUDT14, NUDT16, NUDT19, NUDT2, NUDT6, ODR4, OSCP1, OXNAD1, OXSR1, P2RX7, PACSIN2, PACSIN3, PANK2, PANK4, PARL, PARS2, PBLD, PCMT1, PCYOX1, PCYOX1L, PDE1B, PDE4C, PDF, PDIA4, PDLIM2, PDLIM4, PDLIM5, PEPD, PFAS, PFKL, PFKM, PGM1, PGM2, PGM3, PGS1, PHGDH, PHYHD1, PI16, PIP4K2A, PIP5KL1, PISD, PITRM1, PLA2G4C, PLCG1, PLCXD3, PLD2, PLEKHA2, PLGRKT, PLIN4, PLPP6, PLSCR1, PLSCR4, PMM2, PNMA8B, PNPLA7, PNPO, POGLUT1, POMGNT2, PON1, PON2, PPA2, PPAT, PPID, PPIL1, PPIL3, PPOX, PPP2R5C, PPP3CC, PRKCA, PRKCB, PRKCD, PRKG1, PRODH, PRTFDC1, PSAT1, PSEN1, PSMB4, PSMD5, PSMD9, PSMF1, PTER, PTGR1, PTGR2, PTGR3, PTPA, PTPN18, PVR, PYCR3, PYGB, PYGM, QNG1, QPCT, QPRT, QRSL1, RAB27B, RAB29, RAB37, RAB3C, RABEP1, RASA1, RASA2, RBP1, RCHY1, RCN1, RCSD1, RECQL, REEP6, RELL1, RETREG2, RETSAT, RFT1, RGS6, RHOT2, RIDA, RLBP1, RMDN1, RMDN3, RMND1, RNF141, RNH1, RNPEP, RPA2, RPE, RRM2B, RTF2, RWDD1, RWDD2B, S100A13, S100B, SAMD4A, SAMM50, SARDH, SARM1, SAT2, SCCPDH, SCFD1, SCLY, SCO2, SCRG1, SCRN2, SCRN3, SDHA, SDR39U1, SEC14L2, SEC23A, SEC23IP, SELENBP1, SENP8, SERGEF, SERPINB8, SERPINB9, SFXN3, SFXN4, SFXN5, SGTB, SH3BGRL2, SH3PXD2B, SHD, SHMT1, SHPK, SIDT1, SIRPA, SIRT5, SLC14A1, SLC15A2, SLC16A7, SLC1A4, SLC20A2, SLC25A12, SLC25A13, SLC25A15, SLC25A24, SLC25A32, SLC2A11, SLC33A1, SLC6A17, SLC7A11, SLC7A8, SNAP47, SNCG, SNPH, SNX19, SNX32, SNX6, SOD2, SOD3, SPAG7, SPATA20, SPRYD4, SQOR, SRR, STAM2, STARD5, STAT6, STING1, STMN4, STX17, STXBP6, SULT1A1, SURF1, SUSD5, SV2C, SWAP70, SYN3, SYNM, TAGLN3, TAMM41, TANGO2, TARS3, TATDN3, TBC1D1, TBC1D13, TBC1D9B, TBCD, TDRD7, TECPR1, TEFM, TESC, TFAM, TFG, TGOLN2, THBS4, THEM4, THG1L, THNSL2, TIMM21, TIMM44, TIPRL, TKT, TMCC2, TMED8, TMEM106B, TMEM120A, TMEM141, TMEM245, TMEM266, TMEM43, TMEM51, TMEM70, TOM1L2, TP53I3, TPD52L1, TPMT, TPRG1L, TRAF3, TRAP1, TREX1, TRIM25, TRIM65, TRMT61B, TRNT1, TRPV2, TSFM, TSTD1, TTC38, TTC5, TTLL12, TXN, TXNDC17, TXNRD1, TYK2, UAP1L1, UCHL3, UFL1, ULK3, UMPS, UPF3A, UQCR10, UROS, VAPB, VIPAS39, VPS13C, VPS36, VWA5A, VWA8, WARS1, WARS2, WDR17, WDR41, WDSUB1, WIPF3, WIPI1, WWOX, YARS2, ZC2HC1A, ZMPSTE24
